Source: Rummagene, which extracts columns of genes from supplementary tables. Genes are given as human symbols even where the study used another organism, and not in the table's order.

Genes (4): EXOSC10, EXOSC2, EXOSC8, EXOSC9
Column: 41598_2024_Article_68797.nxml-Table_1-Particle_number

Paper: PMC11297195
